Paper: PMC5431503
Gene lists read by software from the paper's tables and supplementary files (Rummagene). Names were converted to human gene symbols, whatever the organism studied; row order is not kept.

Column: 41598_2017_1617_MOESM3_ESM.xls-nonconcordant_genes-Unnamed_0
Caption: the non-concordant fraction have a ΔFC < 1 and 93% have a ∆FC < **2**  Supplemental Table2
Genes (89): ZNF766, PKM, FKBP11, NME2, RPL31, GLB1L2, RPL35A, RTBDN, SGMS2, NCCRP1, MRPL22, VCF2, FOXH1, RDX, ST3GAL6, SLC6A20, TRIM16, RUMY1, NME7, TVP23A, GLIPR1L2, PMM1, FASTKD1, FMO5, GALNT8, SLC16A10, SNX21, CFAP54, UQCRB, LNX1, ZNF586, IFT27, MRPL19, MALSU1, MYLK3, PTGDR2, MRTO4, VAPA, COMMD6, DTNB, NLRP1, TPM1, CD163L1, TRPM7, IL21R, RPAP2, CASP1, SOX15, LY6E, ALOX15, KLC1, UIMC1, TRAPPC3L, NOS3, SLC25A21, ATP5MC2, CHD1L, TMEM64, AUNIP, CXXC1, COX7B, C5orf63, NOAZFP, EFCAB10, FAH, EEF1B2, LYSMD4, SLC2A11, ZNF593, DCUN1D5, EXOSC3, FLOT2, MANBAL, LCN15, TSC22D4, FAM193B, PCP2, EID3, AHNAK2, IFIT3, MRPL55, TSPAN32, F8, TBPL1, APIP, EIF3F, RPS28, PPIH, GPHA2
